Gene lists read by software from the paper's tables and supplementary files (Rummagene). Names were converted to human gene symbols, whatever the organism studied; row order is not kept.

Genes (7): BDNF, COL2A1, CYP1A2, IL6, NPY, TRDN, TRPA1
Column: Supplementary_Data.xlsx-Supplementary_table_1-Table_SI_Primer_sequences_for_ER_stress-related_genes_in_lung_adenocarcinoma

Genes (777): ABL1, ACE, ADIPOQ, ADRB2, AGER, AGR2, AGR3, AGTR1, AHCYL1, AIFM1, AKT1, ALB, ALDH3A2, ALG1, ALG2, AMFR, ANK1, ANK2, ANKS4B, ANXA5, APEX1, APOA1, APOB, APOE, APP, AQP11, ARL6IP1, ARL6IP5, ASNS, ASPH, ATF2, ATF3, ATF4, ATF6, ATF6B, ATG14, ATL1, ATL2, ATL3, ATM, ATP13A1, ATP2A1, ATP2A2, ATP2A3, ATR, ATXN2, AUP1, BACE1, BAG3, BAG6, BAK1, BAX, BBC3, BCAP31, BCL2, BCL2L1, BCL2L10, BCL2L11, BDNF, BECN1, BET1, BNIP1, BOK, BRAF, BRCA1, BRSK2, BSCL2, BTRC, C2CD2L, C9orf72, CACNA1C, CACNA1S, CALHM1, CALM1, CALM2, CALM3, CALR, CAMK2B, CAMK2G, CAMLG, CANT1, CANX, CAPN3, CAPRIN1, CASP12, CASP2, CASP3, CASP4, CASP7, CASP8, CASP9, CASQ1, CASQ2, CAST, CAT, CAV1, CAV3, CBS, CCDC47, CCDC88B, CCL2, CCND1, CD36, CD4, CDH1, CDK1, CDK5, CDK5RAP3, CDKN1A, CDKN2A, CDKN3, CEBPB, CERT1, CFTR, CGRRF1, CHERP, CISD2, CKAP4, CLCC1, CLN3, CLN6, CLN8, CLU, CNIH4, COMP, COMT, COPA, COPB1, COPE, CP, CPT2, CREB1, CREB3, CREB3L1, CREB3L2, CREB3L3, CREBRF, CRH, CRHR1, CRP, CRYAB, CSNK2A1, CSNK2B, CTNNB1, CTSB, CTSD, CUL3, CXCL8, CYB5A, CYB5R3, CYBA, CYBB, CYCS, CYP1A1, CYP2E1, DDIT3, DDOST, DDRGK1, DDX3X, DELE1, DERL1, DERL2, DERL3, DHCR24, DHCR7, DMPK, DNAH8, DNAJB11, DNAJB12, DNAJB14, DNAJB9, DNAJC10, DNAJC3, DNM1L, DPAGT1, DPM1, DPM3, DRD2, DSP, DSPP, DST, EBP, EDEM1, EDEM2, EDEM3, EDN1, EEF1A1, EGF, EGFR, EIF2AK1, EIF2AK2, EIF2AK3, EIF2AK4, EIF2B5, EIF2S1, EIF4E, EIF4G1, ELAVL1, EMC1, EMC10, EMC2, EMC3, EMC4, EMC6, EMC7, EMD, EP300, EPM2A, EPO, ERAP1, ERAP2, ERGIC1, ERGIC2, ERGIC3, ERLEC1, ERLIN1, ERLIN2, ERMP1, ERN1, ERN2, ERO1A, ERO1B, ERP27, ERP29, ERP44, ESR1, ESYT1, ESYT2, F10, F2, F8, F9, FAF2, FAM120A, FAM20C, FAS, FICD, FKBP10, FKBP14, FKBP5, FKRP, FMR1, FN1, FOS, FOXO1, FOXO3, FOXRED2, FURIN, FUS, G3BP1, G3BP2, G6PC1, G6PD, GABARAP, GABARAPL1, GABARAPL2, GADD45A, GANAB, GAPDH, GBA1, GBF1, GDF15, GET1, GET3, GET4, GJA1, GOLGA2, GPER1, GPR37, GPX1, GPX7, GPX8, GRAMD1A, GRAMD1B, GRIA1, GRIN2A, GRIN2B, GSK3B, GSR, GSTM1, GSTP1, H6PD, HACD2, HACD3, HAX1, HCRT, HDAC6, HERPUD1, HERPUD2, HFE, HIF1A, HLA-A, HLA-B, HLA-C, HLA-DRB1, HM13, HMGB1, HMGCR, HMOX1, HMOX2, HRC, HSD11B1, HSD17B10, HSF1, HSP90AA1, HSP90AB1, HSP90B1, HSPA13, HSPA1A, HSPA1B, HSPA4, HSPA5, HSPA6, HSPA8, HSPA9, HSPB1, HSPD1, HTR1A, HTRA2, HTT, HYOU1, ICMT, IER3IP1, IFNG, IGF1, IGF2BP1, IL10, IL1A, IL1B, IL6, INPP5K, INS, INSIG1, INSIG2, INSR, ITPR1, ITPR2, ITPR3, JAK2, JKAMP, JPH1, JPH2, JPH4, JUN, KCNE1, KCNH2, KCNJ11, KCNJ5, KCNQ1, KDELR1, KDELR2, KDELR3, KDR, KDSR, KEAP1, KHSRP, KNG1, KPNB1, KRAS, KTN1, LBR, LDLR, LEP, LMAN1, LMAN2, LMAN2L, LMNA, LNPK, LPCAT3, LRRC59, LRRK2, MAN1B1, MANF, MAOA, MAP1LC3A, MAP1LC3B, MAP2K1, MAP2K3, MAP2K4, MAP2K6, MAP2K7, MAP3K5, MAP3K7, MAPK1, MAPK10, MAPK13, MAPK14, MAPK3, MAPK8, MAPK9, MAPKAP1, MAPKAPK2, MAPT, MBTPS1, MBTPS2, MCL1, MDM2, MFN2, MGST1, MIA2, MIA3, MICA, MICB, MMGT1, MOGS, MOSPD2, MPO, MSRB3, MTDH, MTOR, MTTP, MX1, MYC, MYDGF, MYOC, MZB1, NBAS, NCK1, NDRG1, NFE2L1, NFE2L2, NFKB1, NGLY1, NHLRC1, NLRP3, NOD1, NOD2, NOS1, NOS2, NOS3, NOTCH1, NOTCH2, NOTCH3, NOX4, NPC1, NPLOC4, NPM1, NPY, NQO1, NR1H2, NR3C1, NR3C2, NUPR1, OMA1, ORAI1, ORMDL3, OS9, OSBP, OSBPL3, OSBPL5, OSBPL8, OXSR1, OXT, OXTR, P3H1, P3H4, P4HB, P4HTM, PABPC1, PACS2, PARK7, PARP1, PARP16, PCNA, PCSK1, PCSK6, PCSK9, PDCD6, PDIA2, PDIA3, PDIA4, PDIA6, PDZD8, PIEZO1, PIGK, PIGN, PIK3CG, PIK3R1, PINK1, PITPNB, PKD1, PKD2, PKM, PLEKHF2, PLN, PLOD1, PLOD3, PLP1, PML, POGLUT2, POMC, POMT2, PON1, PON2, POR, PPARG, PPARGC1A, PPIB, PPM1L, PPP1CA, PPP1CB, PPP1CC, PPP1R12A, PPP1R15A, PPP1R15B, PRDX1, PRDX2, PRDX3, PRDX4, PRDX5, PRDX6, PREB, PRKAA1, PRKAA2, PRKCA, PRKCD, PRKN, PRL, PRNP, PROC, PSEN1, PSEN2, PSMD2, PTEN, PTGIS, PTGS1, PTGS2, PTPN1, PTPN2, QRICH1, RAB10, RAB18, RAB1A, RAB1B, RAB2A, RAB6A, RAC1, RCN1, RCN2, REEP1, REEP4, REEP5, RELA, RER1, RETREG1, RETREG2, RETREG3, RFT1, RHBDD1, RHOA, RINT1, RNF139, RNF183, RNF185, RNF186, RNF5, RNFT1, RPL10, RPL11, RPL5, RPN1, RPN2, RPS27A, RRBP1, RSAD2, RTN1, RTN3, RTN4, RYR1, RYR2, RYR3, SACM1L, SAMD8, SAR1A, SAR1B, SCAMP5, SCAP, SCARA3, SCD, SCFD1, SCN5A, SCP2, SDF2L1, SEC11A, SEC13, SEC16A, SEC22B, SEC23A, SEC23B, SEC23IP, SEC24A, SEC24B, SEC24C, SEC24D, SEC31A, SEC61A1, SEC61B, SEC61G, SEC62, SEC63, SEL1L, SELENOF, SELENOK, SELENON, SELENOS, SERP1, SERP2, SERPINA1, SERPINH1, SESN2, SET, SFTPC, SGK1, SGPP1, SGTA, SHC1, SHH, SHISA5, SI, SIGMAR1, SIL1, SIRT1, SLC2A1, SLC35B1, SLC37A4, SLC39A14, SLC39A7, SLC6A4, SLC8A1, SLN, SMPD1, SMPD4, SNCA, SOAT1, SOAT2, SOD1, SOD2, SOD3, SP1, SPAST, SQSTM1, SRC, SREBF1, SREBF2, SRP14, SRP54, SRP68, SRPRA, SRPRB, SSR1, SSR2, STARD3, STAT3, STAU1, STIM1, STIM2, STING1, STIP1, STRIT1, STT3A, STUB1, STX17, STX18, STX5, SUMF2, SURF4, SYVN1, TAP1, TAP2, TAPBP, TARDBP, TECRL, TERT, TEX2, TEX264, TF, TFG, TG, TGFB1, TGM2, THBS1, TIA1, TLR4, TMBIM6, TMCC1, TMCO1, TMED1, TMED10, TMED2, TMED4, TMED7, TMED9, TMEM117, TMEM208, TMEM214, TMEM258, TMEM259, TMEM33, TMEM41B, TMTC3, TMX1, TMX2, TMX3, TNF, TNFRSF10B, TOR1A, TOR1AIP2, TOR1B, TP53, TRAF2, TRAM1, TRAPPC2, TRAPPC5, TRDN, TRIB3, TRIM13, TRIM21, TRPM2, TRPV4, TTN, TTR, TUG1, TXN, TXNDC12, TXNDC5, TXNIP, TXNRD1, TYR, UBA5, UBA52, UBAC2, UBB, UBC, UBE2G2, UBE2J1, UBE2J2, UBL4A, UBQLN1, UBQLN2, UBXN4, UBXN8, UCP2, UFD1, UFL1, UFM1, UGGT1, UGGT2, UGT1A1, UGT1A10, UGT1A6, UMOD, USE1, USO1, VAPA, VAPB, VCAM1, VCP, VEGFA, VHL, VIM, VMP1, VWF, WFS1, XBP1, XDH, XK, YBX1, YIF1A, YIF1B, YIPF5, YKT6, YWHAE, ZC3H12A, ZDHHC6, ZFYVE1, ZFYVE27, ZW10
Column: Supplementary_Data.xlsx-Supplementary_table_2-Table_SII_Endoplasmic_reticulum-related_genes

Genes (65): ACE, ADRB2, AGER, AGR2, AGTR1, APOB, ATF3, ATP2A1, BCL2L10, BDNF, BRCA1, BRSK2, CACNA1S, CAMK2B, CASQ2, CAT, CAV1, CAV3, CD36, CDKN2A, CDKN3, COL2A1, COMP, CRP, CRYAB, CYP1A1, CYP1A2, CYP2E1, EGF, F2, F8, F9, FKBP10, GRIA1, GRIN2A, IGF2BP1, IL6, INS, JPH4, KCNH2, KCNJ5, LDLR, MSRB3, NOS1, NPY, OXT, PCSK1, PDIA2, PON1, PROC, RNF186, SCN5A, SFTPC, TERT, TF, TRDN, TRPA1, TTR, TXNRD1, UGT1A10, UGT1A6, UMOD, VWF, WFS1, XDH
Column: Supplementary_Data.xlsx-Supplementary_table_3-Table_SIII_In_this_study_67_ER-related_genes_in_lung_adenocarcinoma_were_investigated

Genes (105): ACVRL1, ADAP2, ADGRL4, APLN, BANK1, BCL6B, BMP6, BMX, CA4, CD160, CD19, CD1A, CD1B, CD1E, CD22, CD28, CD3D, CD3G, CD5, CD6, CD79A, CD8A, CD8B, CDH5, CEACAM3, CLEC10A, CLEC14A, CLIC2, COL1A1, COL3A1, COL6A1, COL6A2, CR2, CSF1R, CTLA4, CXCR1, CXCR2, CYP4F3, DCN, DIPK2B, EDN1, EMCN, EOMES, ESAM, ESM1, FAM124B, FCGR3B, FCRL2, FGFBP2, FLT3LG, FPR3, GNLY, GREM1, HAL, HECW2, HHIP, ICOS, KCNJ15, KDR, KIR2DL1, KIR2DL3, KIR2DL4, KIR3DL1, KIR3DS1, KLRC3, KLRC4, KLRD1, KYNU, MAL, MEGF9, MMRN1, MMRN2, MS4A1, MYCT1, NCR1, PALMD, PAMR1, PAX5, PBX4, PEAR1, PGF, PLA2G7, PLXNA2, PTGDR, PTPRB, RASSF4, ROBO4, SH2D1B, SHANK3, SHE, SIRPG, SLC25A37, STEAP4, TAGLN, TECPR2, TEK, TFEC, THEMIS, TIE1, TLE3, TNFRSF10C, TNFRSF25, TRAT1, VEPH1, VWF
Column: Supplementary_Data.xlsx-Supplementary_table_8-Tabel_SVIII_MCPcounter_genes

Genes (105): ACVRL1, ADAP2, ADGRL4, APLN, BANK1, BCL6B, BMP6, BMX, CA4, CAVIN2, CD160, CD19, CD1A, CD1B, CD1E, CD22, CD28, CD3D, CD3G, CD5, CD6, CD79A, CD8A, CD8B, CDH5, CEACAM3, CLEC10A, CLEC14A, CLIC2, COL1A1, COL3A1, COL6A1, COL6A2, CR2, CSF1R, CTLA4, CXCR1, CXCR2, CYP4F3, DCN, DIPK2B, EDN1, EMCN, EOMES, ESAM, ESM1, FAM124B, FCGR3B, FCRL2, FGFBP2, FLT3LG, FPR3, GNLY, GREM1, HAL, HECW2, HHIP, ICOS, KCNJ15, KDR, KIR2DL1, KIR2DL3, KIR2DL4, KIR3DL1, KLRC3, KLRC4, KLRD1, KYNU, MAL, MEGF9, MMRN1, MMRN2, MS4A1, MYCT1, NCR1, PALMD, PAMR1, PAX5, PBX4, PEAR1, PGF, PLA2G7, PLXNA2, PTGDR, PTPRB, RASSF4, ROBO4, SH2D1B, SHANK3, SHE, SIRPG, SLC25A37, STEAP4, TAGLN, TECPR2, TEK, TFEC, THEMIS, TIE1, TLE3, TNFRSF10C, TNFRSF25, TRAT1, VEPH1, VWF
Column: Supplementary_Data.xlsx-Supplementary_table_8-Unnamed_3

Paper: PMC12557191
